Paper: PMC7892873
Gene lists read by software from the paper's tables and supplementary files (Rummagene). Names were converted to human gene symbols, whatever the organism studied; row order is not kept.

Column: 41398_2021_Article_1258.nxml--Gene
Caption: tendency toward a higher frequency of deleterious variants (7.37%) compared with controls (3.15%; Table **2**)  Rare variants in gene-based burden tests for EP400SCZ (n = 285)EP400HDAC4KMT2DKDM6ANSD1
Genes (5): EP400 HDAC4 KDM6A KMT2D NSD1
